Source: Rummagene, which extracts columns of genes from supplementary tables. Genes are given as human symbols even where the study used another organism, and not in the table's order.

Genes (30): ADAM12, PSG5, COL17A1, ARMS2, GPIHBP1, PAPPA2, LEP, CRH, HTRA1, SIGLEC6, EBI3, PSG6, ANKRD37, LIMCH1, FSTL3, PSG9, SLCO2A1, PSG11, CYP11A1, GDF15, PRG2, QPCT, PSG3, PSG1, PAPPA, CA4, LHB, INHA, HTRA4, MMP11
Column: mmr-22-06-4772.nxml--Upregulated_genes
Caption: 1B. The top 30 upregulated and top 30 downregulated DEGs are shown in Tables I**V**  Top 30 downregulated DEGsCADM3SPP1BHLHE41SPON1PDPNOLFML3CCL13VTNALDH1A1SRPXCXCL14DKK1SLC16A10PCOLCECFDSLIT2ENPP1CPXM1THY1COL6A2PRRX1METTL7BWNT2COL1A1DPTCES1SCUBE2FSTCOL6A1GPR34

Genes (30): SPP1, PCOLCE, CCL13, WNT2, ENPP1, ALDH1A1, DPT, FST, COL6A2, SPON1, CXCL14, VTN, SLIT2, GPR34, THY1, PDPN, CFD, SRPX, CPXM1, OLFML3, COL1A1, PRRX1, TMT1B, CADM3, CES1, SLC16A10, SCUBE2, BHLHE41, DKK1, COL6A1
Column: mmr-22-06-4772.nxml--Downregulated_genes

Paper: PMC7646902
